Paper: PMC12676911
Source: Rummagene, which extracts columns of genes from supplementary tables. Genes are given as human symbols even where the study used another organism, and not in the table's order.

Column: Neurosciences-30-4-304.nxml-Table_2-Genes
Genes (9): FGD4, HSPB8, MFN2, MTMR2, NDRG1, PMP22, PRX, SBF1, SH3TC2
